Source: Rummagene, which extracts columns of genes from supplementary tables. Genes are given as human symbols even where the study used another organism, and not in the table's order.

Genes (6): ASCL1, GHSR, LHX8, SST, ST6GALNAC5, ZIC1
Column: 41598_2021_Article_87329.nxml--Marker
Caption: known histological outcome. This resulted in a set of 33 samples; 6 normal/CIN0, 8 CIN**1**  Performance of individual host cell methylation markers to discern high-grade cervical diseaseCytologyHSIL +GHSRSSTZIC1ASCL1LHX8ST6GALNAC5

Paper: PMC8042010
